Paper: PMC6022520
Gene lists read by software from the paper's tables and supplementary files (Rummagene). Names were converted to human gene symbols, whatever the organism studied; row order is not kept.

Column: 10549_2018_4798_MOESM10_ESM.csv--Supplementary_table_S5_2
Caption: Supplementary material 10 (CSV 52 KB)
Genes (306): AASDH, ABCC4, ABL1, ACRBP, ADGRL2, AGR2, AKT3, ANO7, ANO9, AP1S3, APOB, ARAP2, BCL2L11, BEST4, BRAP, BRWD1, C11orf65, C19orf44, C19orf73, C1orf35, CAMK4, CARD11, CARMIL2, CBL, CCDC30, CD1A, CD22, CDC6, CDH4, CDHR1, CDKN2A, CELSR3, CEP192, CFAP65, CHST7, CHTF18, CIZ1, CLPB, CNOT10, CNTNAP2, COA7, CPXM1, CREBBP, CRTAC1, CSMD2, CTR9, CTTNBP2, CYB5R4, CYP2A13, DBX2, DCAF4L1, DCDC2B, DEGS2, DIS3L, DMP1, DMXL2, DNAH11, DNAH12, DNAH17, DNAH8, DNAH9, DNMBP, DOC2A, DOCK10, DTX3, DUSP28, DYNC1H1, EIF2B4, EIF2D, ENPP6, ERAP1, FANCB, FAT3, FAT4, FBXL20, FERMT2, FLOT1, FSIP2, GART, GMEB2, GNAL, GNAS, GPR132, GSE1, HECTD1, HELQ, HHEX, HIPK4, HIVEP2, HLCS, HMCN1, HMGB2, HRC, HSD3B7, INTS11, INTU, IPO7, IQCE, JUND, KCNH4, KCNJ9, KCNMA1, KCTD5, KDELR1, KIAA0232, KIF13A, KIF26B, KIF7, KTN1, LGI3, LILRB5, LIN54, LIPE, LMX1A, LRRC27, LRRC39, LRRC53, LRRC61, LRRIQ1, LY6H, LYSET, MAP2K7, MAPK3, MAPK8IP3, MAPKBP1, MARCKSL1, MASTL, MCM7, MCPH1, MDN1, MEGF6, MEI1, MEN1, MKI67, MMP25, MUC16, MUC3A, MYH6, MYO15A, MYO18B, MYO5B, MYOG, MYSM1, NALF1, NBEA, NDUFB2, NEBL, NECAB2, NEU1, NFYC, NMUR1, NOM1, NPAS1, NRXN2, NTMT2, OBSCN, OCIAD1, OGFOD2, ONECUT2, OPCML, OR52H1, ORAI3, OSBP, OSCP1, OTUD6A, PANK4, PCIF1, PCNT, PCYT1A, PDGFRB, PDIA5, PDS5B, PEX16, PHRF1, PIGN, PIGO, PIK3CA, PKN1, PKN3, PLCD4, PLEKHA4, PLEKHH1, PMVK, POLD1, POLN, POLR1A, POU2F1, PPP1R3A, PPP1R3F, PREX1, PRKDC, PRR18, PRRG3, PRRT2, PRSS12, PRUNE2, PSMG1, PTCRA, PTK7, PTPN13, PTPRH, PYCR2, RAB23, RAB25, RADIL, RANBP6, RBM19, RBM45, RDH10, RET, REXO4, RHNO1, RIPOR3, RNF139, RTL9, RTN4R, SAAL1, SACK1H, SCAPER, SELP, SERTAD4, SETDB1, SGK3, SHKBP1, SHTN1, SKIC2, SLC17A6, SLC1A5, SLC25A11, SLC26A11, SLC27A3, SLX4, SNRNP70, SNX17, SNX30, SPEG, SPHKAP, SPNS2, SRBD1, SREBF1, SSC5D, STRA6, SUGCT, SYT5, TAAR6, TACSTD2, TBC1D30, TBC1D9B, TBL3, TCF12, TLR1, TMC5, TMEM183A, TMTC1, TNFAIP2, TNS4, TP53, TPRN, TRDMT1, TRIO, TRPM7, TSC22D1, TSHZ2, TSHZ3, TSPAN4, TTF2, TTN, TXLNB, TXNIP, UBE4B, UBR4, UBXN4, UGT2B7, UQCRC1, USH2A, USP33, USP8, VEGFA, VGLL4, VPS8, WDFY3, WDFY4, WDR19, WDR24, WDR81, WNT3A, XCL1, XPO5, XPO6, ZBTB12, ZBTB43, ZFP64, ZNF12, ZNF251, ZNF318, ZNF337, ZNF551, ZNF670, ZNF700, ZNF709, ZNF764, ZNF780B, ZNF782, ZNF792, ZSCAN1, ZSCAN4

Column: 10549_2018_4798_MOESM4_ESM.csv--Supplementary_table_S4_1
Caption: Supplementary material 4 (CSV 4 KB)
Genes (29): AIM2, ALPK2, BCAR1, C11orf71, FLII, GUK1, HACE1, HTT, IKZF1, KCNJ12, MBD6, MDN1, MTNR1B, MYH14, NLRP1, PCLO, PCTP, PIK3CA, PLA2G7, PRR14L, RUNX1, SMC1A, SPMAP2, STIP1, SYNM, TP53, TTC7B, VSTM2A, ZNF407

Column: 10549_2018_4798_MOESM3_ESM.docx-0-Gene_name
Caption: Supplementary material 3 (DOCX 37 KB)
Genes (129): ABCA6, ACRBP, ACTN1, AIM2, ALPK2, ANKRD36C, ARMC6, B4GALT3, BCAR1, BCR, BEX1, C11orf71, CA4, CARD11, CARMIL2, CBL, CDKN2A, CENPF, CNTNAP2, CORO1A, CRACR2B, CREBBP, CSMD3, CTNNB1, CTR9, CYP2A13, CYP8B1, DCAF4L1, DNAAF2, DNAH17, DPY19L2, DSP, EIF4G1, EXD3, FLII, FUT2, GAL3ST3, GNAL, GNAS, GUK1, HHEX, HMGB2, HSD3B7, IKZF1, IPO7, KCNJ12, KDELR1, KIF13A, KIF26B, KIF4A, KIF7, KRT33B, KTN1, LGI3, LRP5, MAPK3, MAPKBP1, MBD6, MCPH1, MDN1, MED16, MEN1, MMP25, MSH2, MTNR1B, MYH6, NPAS1, ODAD2, OPCML, OR4C15, OTOP1, OTUD6A, PALD1, PCF11, PCIF1, PCTP, PDE2A, PDGFRB, PIGN, PIK3CA, PKHD1L1, PMS2, POLD1, PPP1R15B, PRMT2IP, PRRG3, PSMG1, PTCHD1, RANBP6, RC3H2, RET, REXO4, RUNX1, SDHA, SEMA5A, SETDB1, SF3B1, SGK3, SHANK2, SHTN1, SMARCA2, SMC1A, SNX6, SORBS3, SSC5D, SYNPO2L, TACSTD2, TCF12, TFE3, TIMCC, TP53, TRADD, TSHZ3, TTF2, TXNDC5, TXNIP, USP35, USP8, VWA7, XCL1, XPOT, ZIC3, ZNF12, ZNF337, ZNF407, ZNF551, ZNF764, ZNF780B, ZSCAN4

Column: 10549_2018_4798_MOESM3_ESM.docx-3-Gene
Caption: Supplementary material 3 (DOCX 37 KB)
Genes (110): AFDN, AFF2, AGTR2, AKT1, AKT2, APC, ARID1A, ARID1B, ASXL1, ATM, ATR, ATRX, AXIN1, BAP1, BCOR, BRAF, BRCA1, BRCA2, BUB1B, CASP8, CBFB, CBLB, CCND1, CCND3, CCNE1, CDH1, CDK6, CDKN1B, CDKN2A, CDKN2B, CHEK2, CIC, CLEC19A, CNOT3, CREBBP, CTCF, CTNNA1, CUX1, DCAF4L2, DNMT3A, ECT2L, EGFR, ERBB2, ERBB3, ERCC4, ESR1, FBXW7, FGFR1, FGFR2, FOXA1, FOXO3, FOXP1, GATA3, GNAS, GPR32, GPS2, HRAS, IGF1R, KDM6A, KMT2C, KRAS, MAP2K4, MAP3K1, MDM2, MED23, MEN1, MLH1, MSH2, MYC, NCOR1, NF1, NF2, NOTCH1, NOTCH2, NRAS, OR6A2, PALB2, PBRM1, PDGFRA, PHF6, PIK3CA, PIK3R1, PMS2, PRDM1, PREX2, PTEN, PTPN22, PTPRD, RB1, RHOA, RPGR, RUNX1, RYR2, SETD2, SF3B1, SMAD4, SMARCA4, SPEN, STAG2, STK11, TBL1XR1, TBX3, TET2, TP53, USH2A, USP9X, XBP1, ZFP36L1, ZNF217, ZNF703

Column: 10549_2018_4798_MOESM11_ESM.csv--Supplementary_table_S5_3
Caption: Supplementary material 11 (CSV 1 KB)
Genes (11): ARHGEF19, ARMC6, ARRDC5, ASXL2, DNAH9, KRT33B, MAB21L4, PC, SETDB1, SLFNL1, VWA7

Column: 10549_2018_4798_MOESM7_ESM.csv--Supplementary_table_S4_4
Caption: Supplementary material 7 (CSV 12 KB)
Genes (84): ABCA6, AKAP1, AOPEP, ARHGEF4, BCR, C6orf132, CA4, CCSER2, CEACAM4, CENPF, CFAP44, CHEK1, CHRM3, CRACR2B, CTNNB1, DBP, DNAAF2, DPP9, DSP, DYSF, EHMT2, EIF4G1, EXD3, FCSK, FNDC7, FUT2, GAL3ST3, HECTD1, HMGCLL1, KIF21B, LINGO2, LRP5, MCAM, MED16, MMEL1, MROH6, NCAPH, NSMCE3, NYX, OSBPL5, OTUD6B, PALD1, PARVA, PCDH20, PCF11, PHIP, PIAS2, POLR1C, POMGNT1, PRDM13, PRMT2IP, PTCHD1, RBMX2, RC3H2, RREB1, RUVBL2, SEMA5A, SETD1B, SF3B1, SIX5, SLC6A7, SMARCA2, SMOX, SNURF, SNX6, SORBS3, SPEG, SRP72, SYNPO2L, TFE3, TP53INP1, TRADD, TRIM37, TRIM55, TRIQK, TRPC5, TTN, TXNDC5, VCPIP1, VGLL4, WEE2, ZNF217, ZNF280B, ZNF672

Column: 10549_2018_4798_MOESM9_ESM.csv--Supplementary_table_S5_1
Caption: Supplementary material 9 (CSV 5 KB)
Genes (30): AIM2, ALPK2, C11orf71, CSMD3, FLII, GALNT12, GUK1, HACE1, HTT, IKZF1, MBD6, MDN1, MTNR1B, MYH14, NLRP1, PCLO, PCTP, PIK3CA, PLA2G7, PMS2, PRR14L, RUNX1, SMC1A, SPMAP2, STIP1, SYNM, TP53, TTC7B, VSTM2A, ZNF407

Column: 10549_2018_4798_MOESM6_ESM.csv--Supplementary_table_S4_3
Caption: Supplementary material 6 (CSV 2 KB)
Genes (12): ANKRD36C, ARHGEF19, ARMC6, ARRDC5, ASXL2, DNAH9, GGT1, MAB21L4, PC, SETDB1, SLFNL1, VWA7

Column: 10549_2018_4798_MOESM13_ESM.csv--Supplementary_table_S5_5
Caption: Supplementary material 13 (CSV 9 KB)
Genes (58): ACTN1, AQP2, ARFGAP2, ASCC3, B4GALT3, CACNA1B, CCDC166, CEP350, CKAP5, CNKSR1, CORO1A, DOCK2, DRD3, DRP2, DYRK2, GANAB, GRIK2, HINT1, IL33R, IMPG2, KCMF1, KIF4A, LCNL1, LENG9, LRRC36, LRRK1, MRPL19, MSH2, MYO10, NAV3, NEFM, NOD1, OR4C15, PHLPP1, PKHD1L1, PLEC, PODN, PPP1R15B, PSKH2, PWP1, RANBP3, RSPO4, SDHA, SRP72, STIL, SYCP3, SYT5, TIMCC, TP53, USP35, WNT3A, XPOT, ZBTB45, ZIC3, ZNF205, ZNF282, ZNF790, ZNF839

Column: 10549_2018_4798_MOESM8_ESM.csv--Supplementary_table_S4_5
Caption: Supplementary material 8 (CSV 8 KB)
Genes (54): ACTN1, AQP2, ARFGAP2, ASCC3, CACNA1B, CCDC166, CEP350, CKAP5, CNKSR1, CORO1A, DOCK2, DRD3, DRP2, DYRK2, GANAB, GRIK2, HINT1, IL33R, IMPG2, KCMF1, LCNL1, LENG9, LRRC36, LRRK1, MRPL19, MSH2, MYO10, NAV3, NEFM, NOD1, OR4C15, PHLPP1, PKHD1L1, PLEC, PODN, PPP1R15B, PSKH2, PWP1, RANBP3, RSPO4, SDHA, SRP72, STIL, SYCP3, SYT5, TP53, USP35, WNT3A, ZBTB45, ZIC3, ZNF205, ZNF282, ZNF790, ZNF839

Column: 10549_2018_4798_MOESM5_ESM.csv--Supplementary_table_S4_2
Caption: Supplementary material 5 (CSV 49 KB)
Genes (290): AASDH, ABCC4, ABL1, ADGRL2, AGR2, AKT3, ANO7, ANO9, AP1S3, APOB, ARAP2, BCL2L11, BEST4, BRAP, BRWD1, C11orf65, C19orf44, C19orf73, C1orf35, CAMK4, CARD11, CBL, CCDC30, CD1A, CD22, CDC6, CDH4, CDHR1, CDKN2A, CELSR3, CEP192, CFAP65, CHST7, CHTF18, CIZ1, CLPB, CNOT10, COA7, CPXM1, CREBBP, CRTAC1, CSMD2, CTTNBP2, CYB5R4, DBX2, DCAF4L1, DCDC2B, DEGS2, DIS3L, DMP1, DMXL2, DNAH11, DNAH12, DNAH17, DNAH8, DNAH9, DNMBP, DOC2A, DOCK10, DTX3, DUSP28, DYNC1H1, EIF2B4, EIF2D, ENPP6, ERAP1, FANCB, FAT3, FAT4, FBXL20, FERMT2, FLOT1, FSIP2, GART, GMEB2, GNAL, GNAS, GPR132, GSE1, HECTD1, HELQ, HHEX, HIPK4, HIVEP2, HLCS, HMCN1, HMGB2, HRC, HSD3B7, INTS11, INTU, IQCE, JUND, KCNH4, KCNJ9, KCNMA1, KCTD5, KDELR1, KIAA0232, KIF7, KTN1, LILRB5, LIN54, LIPE, LMX1A, LRRC27, LRRC39, LRRC53, LRRC61, LRRIQ1, LY6H, LYSET, MAP2K7, MAPK3, MAPK8IP3, MAPKBP1, MARCKSL1, MASTL, MCM7, MDN1, MEGF6, MEI1, MEN1, MKI67, MMP25, MUC16, MUC3A, MYH6, MYO15A, MYO18B, MYO5B, MYOG, MYSM1, NALF1, NBEA, NDUFB2, NEBL, NECAB2, NEU1, NFYC, NMUR1, NOM1, NPAS1, NRXN2, NTMT2, OBSCN, OCIAD1, OGFOD2, ONECUT2, OPCML, OR52H1, ORAI3, OSBP, OSCP1, OTUD6A, PANK4, PCIF1, PCNT, PCYT1A, PDE2A, PDGFRB, PDIA5, PDS5B, PEX16, PHRF1, PIGN, PIGO, PIK3CA, PKN1, PKN3, PLCD4, PLEKHA4, PLEKHH1, PMVK, POLD1, POLN, POLR1A, POU2F1, PPP1R3A, PPP1R3F, PREX1, PRKDC, PRR18, PRRG3, PRRT2, PRSS12, PRUNE2, PSMG1, PTCRA, PTK7, PTPN13, PTPRH, PYCR2, RAB23, RAB25, RADIL, RBM19, RBM45, RDH10, RHNO1, RIPOR3, RNF139, RTL9, RTN4R, SAAL1, SACK1H, SCAPER, SELP, SERTAD4, SETDB1, SGK3, SHKBP1, SHTN1, SKIC2, SLC17A6, SLC1A5, SLC25A11, SLC26A11, SLC27A3, SLX4, SNRNP70, SNX17, SNX30, SPEG, SPHKAP, SPNS2, SRBD1, SREBF1, SSC5D, STRA6, SUGCT, SYT5, TAAR6, TACSTD2, TBC1D30, TBC1D9B, TBL3, TCF12, TLR1, TMC5, TMEM183A, TMTC1, TNFAIP2, TNS4, TP53, TPRN, TRDMT1, TRIO, TRPM7, TSC22D1, TSHZ2, TSPAN4, TTF2, TTN, TXLNB, TXNIP, UBE4B, UBR4, UBXN4, UGT2B7, UQCRC1, USH2A, USP33, VEGFA, VGLL4, VPS8, WDFY3, WDFY4, WDR19, WDR24, WDR81, WNT3A, XCL1, XPO5, XPO6, ZBTB12, ZBTB43, ZFP64, ZNF12, ZNF251, ZNF318, ZNF337, ZNF670, ZNF700, ZNF709, ZNF780B, ZNF782, ZNF792, ZSCAN1, ZSCAN4

Column: 10549_2018_4798_MOESM12_ESM.csv--Supplementary_table_S5_4
Caption: Supplementary material 12 (CSV 13 KB)
Genes (88): ABCA6, AKAP1, AOPEP, ARHGEF4, BCR, C6orf132, CA4, CCSER2, CEACAM4, CENPF, CFAP44, CHEK1, CHRM3, CRACR2B, CTNNB1, CYP8B1, DBP, DNAAF2, DPP9, DPY19L2, DSP, DYSF, EHMT2, EIF4G1, EXD3, FCSK, FNDC7, FUT2, GAL3ST3, HECTD1, HMGCLL1, KIF21B, LINGO2, LRP5, MCAM, MED16, MMEL1, NCAPH, NSMCE3, NYX, ODAD2, OSBPL5, OTOP1, OTUD6B, PALD1, PARVA, PCDH20, PCF11, PHIP, PIAS2, POLR1C, POMGNT1, PRDM13, PRMT2IP, PTCHD1, RBMX2, RC3H2, RREB1, RUVBL2, SEMA5A, SETD1B, SF3B1, SIX5, SLC6A7, SMARCA2, SMOX, SNURF, SNX6, SORBS3, SPEG, SRP72, SYNPO2L, TFE3, TP53INP1, TRADD, TRIM37, TRIM55, TRIQK, TRPC5, TTN, TXNDC5, VCPIP1, VGLL4, WEE2, XPOT, ZNF217, ZNF280B, ZNF672
